Paper: PMC11257632 (part 1 of 2)
Source: Rummagene, which extracts columns of genes from supplementary tables. Genes are given as human symbols even where the study used another organism, and not in the table's order.

Column: media-2.xlsx-ABCeGenes_Cue-vs-NoTx-GeneName
Genes (1885): PEX12, TBC1D3I, FES, SMOC1, ME3, CFAP126, MED6, SNRPA, RPUSD2, EIF2D, MFSD8, ZNF358, NPHP4, RGS19, ST14, ZSWIM3, GMEB2, MAPRE2, VPS45, PLAGL1, GOLGA4, MICU3, MAP6D1, PLIN1, DHX40, CES3, PSMC3, ZNF514, CA11, CCNDBP1, TNNC2, NDFIP2, PEX3, TMEM98, BRAF, SDHAF4, DVL3, VAMP3, CLN6, RANBP3L, SESN2, SLC25A32, CRY2, SLC22A31, SOX8, LRRC3C, KDM8, SLF1, SPAG9, PEA15, COA5, CBFB, CTSS, WDR74, KATNB1, CX3CL1, MEF2C, CLPTM1, HTR3C, RHOBTB3, S100A13, TEKT3, ZBTB1, ACOT1, DBNDD2, CAST, PIK3CD, MECR, ZBTB3, PCM1, THAP3, SNX31, PSME3IP1, CYBA, UTP4, LRRC8E, EHHADH, ANKRD46, TMEM200B, TP53RK, NAGS, RNF43, HMGB1, RPL18, GID8, COX20, NUCKS1, SMPD3, KIF2A, RAB11FIP4, TSNAXIP1, COX19, KCTD12, CAMSAP3, YTHDF2, SNCB, EFHD1, PLAT, MRPL43, KLHDC9, TNFRSF25, PABPC1L, MAL, EIF3L, PPP1R15A, GRHL2, BICC1, NR3C1, DYRK3, LARS1, ANKRD36B, H3C15, B4GALT3, SYNE2, AP2M1, B3GNT5, DCAF13, OSER1, MOCOS, APPL1, PPP3CA, SCGB1C2, IKBKB, BCKDHA, COA8, BAHD1, FH, SLC35A3, USP21, MPP3, DENND1C, UHMK1, ORMDL3, CERS2, ZNF24, SLC3A2, CAMK1G, GATA5, CARS2, THAP11, TANGO6, FANCI, RNFT1, CPNE2, CLTC, ACSF3, PHGR1, AP2B1, GNPDA2, H1-0, ALDH5A1, DPYSL2, DUSP1, USP32, H2BC18, BNIP3L, PHACTR2, GPHRB, ARL4C, SPG21, NDUFA7, TNFSF9, KEL, KDELR1, SAFB2, MYD88, HSD17B1, TRPM8, KIFAP3, WASF2, ICA1L, TPTEP2-CSNK1E, ALDH6A1, NOP16, HP, FZD6, CDH1, PSMD1, NDRG4, BAX, HIPK2, CFAP251, RPL13, MTMR7, RPL36, CASC3, UTP25, OPRL1, H2BC5, TFAM, ZGPAT, TMEM245, SPIRE2, KIZ, NRN1L, SVOPL, MCTP1, ACTMAP, KCNA7, ESRP2, SGPP1, PEX11A, ACOT2, CLU, GANAB, NDUFS3, TAS2R4, CDH4, TRADD, ZNF365, CHTOP, PDF, PTPRT, BIRC7, EIF2AK2, SLFN13, CTDSPL, RFLNB, CCDC83, POLB, CADM3, SPI1, DEF8, PGRMC2, ARFGAP1, NDUFS2, NOTCH2NLB, OGFOD1, PRR11, TCEA2, RPL26L1, SIPA1L1, KCNJ5, RPS6KB1, IFT57, CKAP5, LIPH, POLR2G, EZH1, NHLH1, RPS2, CASQ1, CAVIN1, SMAD3, NIT1, ERBB2, RNF166, COL5A3, FAM217B, STAT5B, SLC22A8, ACCS, TP53TG5, RAMP2, KCNJ13, ANKFN1, H2AC18, PTPRU, RPL19, PHACTR3, SRSF6, IFI16, C1orf56, PVR, SYNJ2BP, TMEM39B, CCDC9B, IL17RD, THRA, RNF170, OLFML2B, CCDC175, BASP1, EPN3, MRPS30, ABHD2, TXN, GUF1, HORMAD1, KHDRBS1, PABPC1, HSD17B14, IDH2, NFATC3, ST8SIA2, DOC2B, FREY1, GDAP1L1, CDC42EP3, EIF4A2, TMEM267, ILRUN, RCCD1, SLC26A9, ARSK, ACOT7, N4BP2L2, TAS2R5, CDHR2, LRRC37B, PARK7, ABCC3, CA14, GPAT2, HPD, ACAA1, MBNL1, EPHX2, CSRNP1, CTDSPL2, TULP2, RAD51C, NBPF14, UFC1, TMEM184B, PGAP3, LRP4, SLAIN1, TIA1, ESPN, RHOBTB1, IFT52, ZNF395, AZIN1, CLPP, PRAM1, RLF, TGFBI, SYTL2, PRSS56, DOK3, ATP5MJ, EFCAB5, ABI2, NSD3, ANKDD1A, DPYD, POLG, SLC12A5, TRIM35, UNC5A, TIPE2, CNOT7, CHRM4, TCERG1, ANKRD13B, DPF3, SPACA4, INTS14, KCNJ4, MLLT1, ELK4, HSF5, PLA2G4B, OGFRL1, GYS1, DUS2, CALML4, WDR93, PABPN1L, CTHRC1, ESCO2, EVI2A, SV2A, ZNF346, ARMC7, TBC1D3E, SLC20A2, ANKS1A, RPL27, RRM2B, MAMSTR, CEMIP, VPS37A, ANXA9, TBXAS1, NKX6-3, GEMIN6, ZNF319, ATL3, NOL3, SLC13A3, GPRC5C, SP140L, TCAP, ASB14, MARVELD3, ZNF317, RMDN2, CHML, GLOD4, MTHFD1, RLBP1, C1QTNF4, CFAP61, SMIM29, ARHGEF33, IVD, HMGCS1, AOC2, SLC7A6, KIF7, KLHL20, CSNK1E, DDX52, B4GALT7, LCAT, JADE1, EYA3, GCHFR, FUCA2, VMP1, RAB3IL1, PMFBP1, MAP1LC3B, FCER2, NFYC, SLC25A23, CCL25, LIAS, PCYOX1, YWHAB, HAS3, CELF3, ZBTB25, GPHN, TARS2, ZBTB9, WEE2, H2BC21, PGD, YTHDF1, H2AC20, SSH3, HOXB3, VMAC, ASRGL1, SNORC, VILL, UBE4B, BLOC1S6, SLC60A1, PLEKHA4, EXT2, MRM3, RTKN2, AFAP1L1, TACC1, ZC2HC1B, DPEP2, PIGW, C5orf34, CGN, NUMB, PFKFB2, GNRH1, CCDC32, C2orf42, FAM178B, CARF, P2RX4, EXO5, PRSS27, ZNF408, NPIPB15, RBM27, CYP20A1, BNIP1, ANAPC5, ARFRP1, RGS4, SPRR1B, LAMB2, PCDHAC2, AATF, SLC22A14, DRC4, LRRC70, PCIF1, ZFP69B, CISD2, ARNT, EHD4, TMEM139, FBXO30, PTPN3, PKD1L3, EEF1A2, IVL, TNFRSF9, XRN2, PRDM10, TTC17, UBAP1L, DOCK5, PIN1, MC1R, BRD8, DYNC1LI2, SEMA6C, ADAMTS8, CENPE, FRY, MT3, SNRNP40, SH2D3A, UTRN, MINDY1, DCUN1D1, EXOSC9, ZFYVE19, MRPS21, EBF2, KIFC3, RHOT1, CDC14A, YWHAZ, DUOX1, SLC46A3, DNAL1, HMGA1, NADK2, CIAPIN1, OGFR, BBX, FAM180B, PSMD9, PLCD3, C2orf72, NMUR1, CD46, TMEM220, CXXC4, TPGS2, B3GNT8, S100A8, YIPF7, FUT6, LARP1B, GOSR1, BRCA2, XYLB, YEATS2, CTAGE4, H2AC19, DLEC1, GNG3, CABLES2, HOOK3, FHOD3, FGFR1, SLC30A4, OLFM2, PIGT, MESP1, ELMO2, PSME3, ANKRD40, KLHL6, PARL, CALHM1, SAP30BP, PNMA1, SEC31B, SLC8A3, LUC7L3, MEX3B, DCAF8, IGSF9, PICALM, SKA2, WIPF2, ARL2BP, PFDN2, NSMCE1, ACVR2B, LKAAEAR1, EBPL, NFKB1, PTPRS, MRPL9, RAD51, MAX, FBXW4, MAD2L1, NXPH3, TOB1, FZD4, RPL23, UNC93B1, MFGE8, MDK, ZNF699, MATCAP1, H2BC7, MTUS2, SNAPIN, N4BP2L1, KLF3, TMEM178A, SERINC2, SLC34A1, P2RY13, BBOF1, SHKBP1, PARP12, SPMIP3, ZNF687, C12orf43, GDPGP1, GNAO1, SPSB1, ASH2L, TUT1, SPINDOC, SUZ12, DRC8, CLPX, SLC35C1, SYS1, ZNF276, CISD1, APLP2, DDX41, SDCCAG8, TMEM101, RMDN3, ZNRF4, B3GLCT, MAFF, GPX2, MESD, TBC1D3K, SPRR3, DUSP3, MXD1, IL17C, RUVBL2, ACAT2, PRDM7, SYT13, MAP2K5, COL16A1, MT1X, KDM4B, PCP2, TICRR, HNRNPLL, PROM2, RBM25, STARD9, ARPP21, CORO6, TMEM126A, ZFPM2, PRPF6, CBFA2T3, CDT1, RIPOR2, ABHD18, RCC1, MCF2L2, NEURL1, LETM2, PPFIA1, TMEM126B, CA10, INO80, FAM227A, PLEKHG3, SPATA33, PRR7, TMEM87A, TP53I11, CARMIL2, ARID5A, ITGA11, B3GNT9, CHRNG, TBC1D3G, MXD3, C11orf96, PLEKHO1, SOCS7, NMNAT1, FANCA, ITPR3, UQCC2, SPINK5, ASPRV1, C20orf204, S100A9, FEZ2, KLC1, DIS3L2, RIN2, SLC39A13, ATG13, CLIP1, TAPBP, ARHGAP32, MOB3C, VPS4A, TAGLN2, ADA, ANKRD39, CASP2, SLC24A3, ZCCHC17, TBC1D3D, TMEM208, HYDIN, PRSS37, PIEZO1, FCMR, LMBRD1, NR1I3, CPEB4, TNFRSF6B, PLPBP, TMCC2, CSTPP1, CFAP20, SNX21, PIRT, ARL5C, STC2, POU4F1, CTSA, KCNK15, ADRA2B, NUDT3, AMFR, SPPL3, SQOR, JMJD6, BBS12, IGSF8, NIPBL, SMAP2, ABCC5, PIAS1, CREBRF, ATP11B, NUTF2, GPR135, STRN, HIVEP2, PPP2R2B, SF3B5, PSMD2, ERAP2, SYCP2, GTF2F1, RASL10B, VAC14, L3MBTL1, JAKMIP2, HNRNPM, POGZ, GRPEL2, B3GAT3, ELP1, THOC3, PRDX5, RPL5, CMTR2, NXT1, SMG8, CCL17, TCHH, ZFHX3, SCPEP1, ADGRB3, VPS72, ALMS1, SLC9B2, TTLL13, IQCH, DUSP2, SMPDL3B, FNDC8, SNRPC, PNMT, SRSF1, CLTB, SRCIN1, ZNF830, COL20A1, CAMTA1, MIDEAS, WDR19, OPRD1, LARGE2, BAALC, MRPS33, SDHC, HEATR6, BRF2, ZNF23, ZNF559-ZNF177, ARL10, KNSTRN, TMED9, SPEF2, TUBB4A, TMUB2, DDR2, LHB, ZNF846, CLN5, ZNF334, UTP18, RABAC1, HNRNPU, NDUFA11, CNNM4, TAF11, FEM1B, MYO1D, ZNF706, HDDC3, COPA, IGF2R, DESI2, SNAPC2, SENP2, NUP155, SLC16A9, PHAF1, PLXDC1, CGB5, NKAIN4, KATNAL1, KIF20A, CEBPZOS, STK4, CTSK, ZDHHC1, COPRS, PDE6D, ZNF174, MMP28, CSNK2A2, SMIM19, TSSK3, ZNF391, EXTL3, SLC41A1, ZFPM1, SLC7A5, PM20D1, SOX10, IL4R, FBXL7, CRLF3, TDRKH, SLC39A11, PTK6, DBT, AIG1, PLD5, MKS1, HESX1, HK3, CILP, RPLP1, FBN3, NEFM, RFC4, NDUFB2, CDH22, FAM131B, POU5F2, TCAF2, UTP6, TIMM44, GZF1, SLC12A3, C17orf75, STX12, ETS1, FNDC11, ATP6V0D1, NLE1, H4C14, NR1D1, ADRM1, PLPPR4, SNX27, UBL5, CD55, COX16, MLLT11, PNPLA6, ZNF19, RNF34, CLEC5A, KLHDC4, BCL7A, TRPC3, RPL9, MAPK8IP1, KIAA1191, KIAA0825, CAB39, RTKN, PLAAT2, TGFBR3L, PAPLN, HCRTR1, ECPAS, NSG2, KLHL24, ZNF821, TRIM8, FADS2, GRK6, TUBB3, AP3S2, TAF15, PHF11, ADAP2, SNTB2, KCTD5, KDM7A, AGRP, ZNF703, FITM2, SACK1E, LORICRIN, PAK6, ANP32E, FBXO38, RRAD, TNFAIP8L2-SCNM1, SLC45A1, ADAMTS15, SOFU1, ENKD1, STARD7, SELENOK, FUT2, TTPAL, CDK1, EPX, PCBP1, COL1A1, TMEM120B, CDPF1, VPS18, S100A16, QPCT, EVI5, NR1H3, LYSMD1, GHDC, H2BC4, COL9A2, DNTTIP2, PTAFR, PPDPF, SPG11, ELAVL1, BCAT2, ARHGEF18, LEMD2, COPS7B, GLG1, WDR25, PAX2, TRMT13, H3C14, ALX4, ARMC9, TLNRD1, HERPUD1, SLC2A4RG, UBL3, BLMH, SPOP, TSPAN17, PHYHIPL, LSM1, NPPC, IQGAP1, CCDC6, STX11, MRPL46, SNRPG, SFR1, ERAP1, EXOC3L1, TKT, BOD1, MYO1F, THUMPD2, CNNM3, TRAPPC5, TOMM34, SPATA20, VPS33A, SCNM1, MYCBPAP, PKIG, TIGD1, RARA, EXO1, KLF10, SLC45A3, INSM1, NUDT6, COL9A3, SPDEF, DNAJC17, C2CD4D, PTP4A2, ECEL1, MRPL19, HEATR4, UAP1, DNTTIP1, IKBKE, AP3M2, RELB, ACSBG2, SLFN5, MAGEF1, CWC25, FUT8, ACOT6, TAC4, CD40, RETN, POLR2C, CGB3, PGBDF, PLEKHA2, RPL22, PSMA7, FAM13C, H4C3, BSCL2, ACAN, PEX11G, OTUD7B, USB1, RBM15B, C4orf33, GPR150, GPR149, TSTD1, CCN5, ATAD5, KPNA6, KLHDC8A, CST3, CDK5R1, OR6K3, SNRNP200, PLPPR5, MGAT5B, PI4KB, SPTBN4, LAMA5, LHX1, XAB2, OSBPL2, ZNF121, OXSR1, EPB41L4B, FAM193B, PSEN1, KLHL21, EVI2B, RAD51D, PDE4DIP, IGDCC3, NBPF19, CCDC25, ZNF397, SLC39A9, BUB1B, CLUH, MMP15, RIMS2, ABCF3, DIDO1, FADS3, FAM131A, THEMIS2, UTS2, RFX5, SNAPC5, SPATA46, SLC22A6, SNX7, UQCC3, YPEL2, PTMA, NBEAL1, SGK2, ARL3, ATP6V0E1, GORAB, NPAS4, DUSP12, HTR2B, FCRLA, CAPS, BNIPL, EIF4G1, STMN3, PARD6A, SLC27A3, CHRNB3, GALNS, MARCKSL1, ZSWIM6, ELP2, NTF4, DIS3L, GCFC2, CNGA3, NKAIN1, ANP32A, TMEM234, INAFM2, GINS3, INTU, C13orf42, PEX19, TRIP10, ADAMTS4, ARHGAP1, MCOLN1, DSTYK, DEPDC1B, LUC7L2, RTN3, MPO, MAP3K13, ABITRAM, CNTD1, SPINK13, MARK2, DDB2, RIMS4, RNF207, KAT6A, H2AC21, HSPH1, GOLPH3L, WNT8A, PIGM, PRSS23, BLTP3A, ZNF410, HEATR5B, ITM2B, MCCC1, MTG2, FUT3, CMTM2, ABHD17C, SRRM2, HELZ2, LAPTM5, MGAT4A, MAP2K7, ZNF557, RPRD2, COASY, PPM1D, KCNJ9, RAPSN, SUSD6, DUSP23, DPEP3, LGALS12, LASP1, SSTR5, PPARD, TMC3, FER1L5, FBXL20, PCYOX1L, CTU2, OSMR, NBPF11, SSH2, IPMK, SDC3, APH1A, ADAMTSL4, CFAP263, RICTOR, DUSP14, ZC3H18, TP53I13, FAF2, ZDHHC2, HPR, PPOX, FCGR2A, C1QTNF8, GMEB1, PLAAT3, SYNDIG1L, GDPD1, SLC7A1, BOLA1, EPHA1, PCP4L1, CENPT, TMEM127, PAIP1, BBS7, CRNKL1, ACD, ERLIN2, RTEL1, NME1, CASZ1, VANGL2, CSKMT, SRMS, CCDC190, STX5, SLC24A1, SCO1, CRYGS, TXLNA, RPS28, INO80C, FGFR4, F2, ZNF177, GFOD2, HSPA6, CGB8, SLC37A3, CDH18, OPN3, PLLP, PPP2R2A, ZBTB46, LRP12, FAM135A, PCNX1, NTN5, DHODH, ERRFI1, GPR108, C1orf226, RBBP5, NUAK2, TACR3, SLC25A33, ARPIN, PSMD4, ABCD4, SLC17A9, SMAD6, CPLX2, CPNE7, ARHGAP30, ZYX, MVD, CCNA2, ZWILCH, AACS, ZBTB48, USP40, IZUMO1, NUDT4B, YOD1, F11R, KCNJ10, TGFA, TEFM, XKR8, KCNIP3, PLA2G6, TAS2R3, COX5B, VTA1, INSR, DNAJC5, LRRC59, GOLGA7, KBTBD13, SLCO4A1, EXOG, WDR70, TCFL5, ADAMTS10, PPP2R5E, C16orf86, TRAF3IP3, SRSF5, HACD3, FGF2, ZNF414, ADGRG5, THAP1, LMF1, RTCA, ETV5, IST1, SLC39A6, GSDMB, LRRC39, PEF1, LIFR, TSPOAP1, TK2, KIAA0319, TCAF1, ATP6V1C1, APRT, RGMA, HSD17B12, NAA20, TOMM40L, RWDD3, EML3, FCGR3A, PLCB2, NRTN, NAT1, ZSWIM1, ENSA, DNAJB11, HEATR9, ZNF562, CORT, ELOB, HRH2, IQCC, ZMAT4, MORN2, ELOVL7, STAT3, UBN2, DCDC2B, PPM1E, ATXN1L, KCTD19, COA3, CLSTN1, TBC1D3B, LINGO4, C18orf21, EIF4E2, C15orf61, SSBP1, FBXL12, UCKL1, RUMY1, ADAM20, NUP93, GAS2L2, SASS6, SCN10A, PLEKHG4, SLC35B1, CHURC1, BAG4, NCOA5, MCTP2, UGT3A2, NIP7, MLH1, OBI1, MROH2A, MYCBP2, FBXO16, SLC68A1, DHX58, LMAN2L, INTS9, CCDC81, SNRNP70, MRPS7, SPRY1, MRPS11, RNF19A, ADGRA2, H2AC11, SF3B4, B3GNT4, ACTL7A, UNK, ANKRD23, RNASEH2B, MYCL, NUDT21, CBLB, PRSS33, CEACAM21, BDH2, H2BC10, OMG, RETREG1, FBXO31, CHMP1A, RALGAPA2, SUPT4H1, PDLIM7, BUB1B-PAK6, NNT, NTM, KIAA1328, ARRDC3, MLLT6, TXNL4B, E2F4, PSMB4, ZKSCAN4, DUS3L, GORASP1, VAX2, TMEM41A, INCENP, PRR36, B3GAT2, MYH15, SERINC3, CHRND, FAM174B, SPMIP8, RPS21, CTRL, GPRIN1, TRNAU1AP, API5, KAT2A, STARD13, STK32A, PRMT7, DPPA4, ARFGAP2, FABP3, TPD52L2, ZNF512B, MKRN1, VPS9D1, LTBP4, CDH16, CREBZF, FAM81B, SIX4, DPEP1, MADD, EPB41, VDAC3, LRRC36, TCHHL1, CSF3, RPH3AL, ACTR1B, NOL9, MAP2K1, MRPL30, RANBP10, UNC45A, NFRKB, PLEKHG5, COL17A1, IL17B, ELP3, XYLT2, GLRX, LMBRD2, NUCB1, CHTF8, SKOR1, MYH3, ZMYND8, HES3, LIPT1, IFI6, ZNF462, PARP16, MTA2, DDHD2, PTGR2, MYBPC3, CTNNBIP1, RIMS3, ARRB2, CSGALNACT1, NLRC5, DPP8, CELF1, SP100, SETD6, FIBP, TCF25, PTRH2, ECM1, DDX28, NUFIP2, TMEM201, CDK10, SEMA4C, PNMA2, BLACAT1, ASIC2, RAB11FIP1, CFAP97D1, ACACA, HNRNPUL2, NME1-NME2, GRN, TBC1D3C, MICOS13, COQ9, FAM53C, CHRD, CDC6, AEN, PLXNA2, DNAJC4, GPAT4, ITGA9, CNGB1, BSDC1, MMP9, RASSF5, RIOK2, PSKH1, ZNF76, SFXN1, CLCN2, SLC7A6OS, ADPRM, UBE2D3, CMTM4, ADGRG1, ERGIC1, IRF6, HIGD2A, UNC50, CNOT1, PEX14, SETDB1, FBXL3, SVEP1, RSPRY1, FTL, TP53AIP1, LTV1, TUFT1, LEMD1, ALKBH3, PIP5K1A, DUSP4, ESR2, CD34, C1orf54, GALNT1, SIX1, CDK12, SH3BP4, PLCD1, ILF2, S100A10, HDAC5, TAF12, PPT1, NEFL, TRIM69, ADSS2, ROM1, UBE2D1, TRA2B, KIF1B, MAN2A2, CNTN2, DENND2A, BEAN1, PLEKHO2, RANBP3, PSPN, FAM13B, AGL, AKT3, NUCLEOLIN, WNK4, CPLANE1, HSD11B2, SLC12A4, ATP6V0B, ETV4, COL19A1, GMNN, RAB5C, NBPF9, ARHGEF5, HSF4, MED1, SMAP1, TRIM25, ARB2A, RPL4, TPPP3, ALKBH7, LIME1, ZNF2, ZAP70, FAM229A, CIAO1, SCN5A, SOS1, TIAM2, CYB5B, RAB11A, C9orf152, ATP6V1B1, VEGFB, CD82, VPS53, RAPGEFL1, HIKESHI, FLT1, RGS6, C15orf62, STARD3, TMEM242, GIT1, ANK1, PET100, TIMCC, KCNH4, MPP2, CHP1, SMAD5, KIF23, VAV1, POLR2H, RAB11B, TRIM24, SCLT1, KLHL3, PDE4D, PSMD3, KHSRP, USPL1, UQCRH, ZMPSTE24, ANKRD36C, GABPB2, ATF6, TDP2, TLE7, TMEM45B, PRUNE1, CGB7, ARID5B, LZIC, DHX57, NGRN, NGEF, NQO1, ACKR1, CAMKK2, PCSK1, ELL2, CD300LG, TSPAN18, SLC38A7, EPHB3, TMEM132E, SMIM15, HRH3, DYNLL2, TRIM37, APPBP2, RORC, RHOF, SFRP1, DBNDD1, CIB1, BEGAIN, PRELID1, CHAD, NCSTN, CLCN1, DBF4B, WDR89, ZFYVE1, NGFR, TRPV5, ZFTA, INTS5, EIF3I, ALPP, SLF2, AMBRA1, ELMO3, POMP, AIP, ZBTB35, ITM2C, STMN4, RGS14, SLC71A1, WDR12, FBXL8, HTRA4, MSL3B, ANXA5, ECE2, RAB15, DCUN1D2, MTMR11, NIM1K, KIF13B, CAMK2N2, NEURL3, SP140, DIPK1A, EIF4EBP1, THEM4, PSMD11, SV2B, RFWD3, TMEM135, CGB2, GSTK1, MRS2, EIF2B5, CDK18, BAG5, FHOD1, PUM1, CPD, DTNA, JPH3, TMED6, PPP1R8, GPR179, TERF2, CIAO2B, HSD11B1L, CES4A, LMAN2, MCL1, GLCE, ADAM21, EPHB6, UIMC1, DPYSL3, GDNF, GPR153, RTN1, FTH1, MIEN1, ZNF622, MARCHF2, BHLHE40, ZBTB42, GGNBP2, C2orf15, STAT5A, ENO1, PLA2G15, LBHD1, HSPA4L, FZD3, CTCF, TAOK1, RPA2, PPP1R9B, ANKH, RERE, TMEM81, SLC22A13, ASAH1, RAD23B, GPATCH11, LNPEP, RPRD1A, H2BC6, RAB29, EIF4E1B, TINCR, PDS5B, ADCK2, MTUS1, LRRC43, AP1G1, PRPF3, IGDCC4, H6PD, GOT2, PSMD7, ALG3, TMEM178B, SLC9A5, ZNF213, CTXN1, IGF2BP2, DET1, SEC14L1, H2BC11, DLK1, SCN11A, AAGAB, MANBA, SAXO5, CAP1, SPG7, BTN3A2, EEF1G, DIMT1, PDK2, ATL2, FAM161B, STXBP2, CHD5, PHB1, PHF13, TWNK, CD320, ACP2, TM2D2, CHAC1, TTC9, DLG2, RAB24, FCRLB, TRANK1, ANKRD36, MSL1, NCALD, TMEM213, ZBTB44, TAF4, ACOT13, PSMB10, CD47, CMTM3, PIDD1, CFL1, ZNF559, DLX4, ZC3HAV1, RFFL, KAT7, ZNF561, NAPB, UBR5, CIP2A, IFI35, CORO2B, SKP2, HNF1A, VWA5B2, TTC9C, DHX38, DENND4A, WDR48, ICMT, PLPP5, LSM14B, DEDD, DGKZ, C6orf62, ZNF335, ZBTB18, NDUFV1, NTSR1, B3GNT7, FAHD2B, DIABLO, PTPMT1, TTC21A, MT1F, KDM2B, ZNF774, SPATA9, S100A14

Column: media-2.xlsx-ABCeGenes_Cue-vs-NoTx-ENSEMBL
Genes (1882): GUF1, KCNIP3, YWHAB, HDDC3, DSTYK, NPAS4, RAB11B, TRIM24, PLIN1, C12orf43, TGFBR3L, PTRH2, VAX2, ADCK2, VTA1, LMF1, HSPA4L, PARL, LGALS12, RANBP3, TPD52L2, CTXN1, MAP2K5, ANKRD13B, ABCD4, LYSMD1, CASZ1, CTNNBIP1, UNC5A, MMP9, TAF4, EXOSC9, XYLB, ASIC2, POLB, DDX41, ACSF3, KCNA7, FAM174B, FBXL12, ACOT2, TXN, KCNJ13, DUSP23, YTHDF1, BBX, GDAP1L1, CILP, MGAT5B, HSD17B1, H2BC4, COL20A1, NDUFV1, C6orf62, ICA1L, CD40, VPS18, LIME1, TMEM39B, SRSF5, ZFP69B, SLC12A4, PLD5, RFX5, GOLPH3L, ABI2, NCALD, TRIM8, ERAP2, RHOBTB3, SLC25A33, RBM27, TRAPPC5, SPMIP8, MECR, NDUFA11, ADSS2, STARD3, TUT1, TOMM40L, HK3, CERS2, THEM4, ARHGAP1, SPRR3, STX5, CDC6, B3GNT9, EIF2D, SPG7, KATNB1, PLEKHG5, CIAO2B, SSBP1, TMEM45B, XKR8, DPF3, NUDT6, ZNF514, NTM, SDHC, GSTK1, KCNH4, RTN3, TUBB3, LSM1, PSME3, SAP30BP, NLRC5, UAP1, ELAVL1, DENND1C, KAT2A, ATL3, MORN2, USP21, TIAM2, FLT1, EXO1, FUT2, VAC14, HIGD2A, EYA3, TDRKH, TAC4, IFI35, AOC2, PFDN2, LUC7L2, SLC22A8, RPL18, L3MBTL1, TAS2R4, NIP7, PNMA1, UCKL1, CGB5, BSDC1, SLC22A6, S100A14, RNF19A, HNRNPUL2, HMGA1, DHX57, CASP2, TNFSF9, ITPR3, TMCC2, DDX52, SERINC3, SAXO3, COA3, DUOX1, ZNF23, SLC39A13, SLC13A3, CDH22, ZNF821, RAB11FIP1, BAX, ANKDD1A, CDK1, PSKH1, H4C3, S100A10, KIAA1191, PPOX, YPEL2, CTDSPL2, KIF1B, HNRNPM, LHB, CHRNB3, POLR2G, JPH3, ZNF19, ZFTA, CAMK2N2, ZNF774, SUSD6, PRDX5, RWDD3, CAMSAP3, UQCC2, ZNF317, EZH1, UTP25, NUCLEOLIN, NUTF2, COX20, OPRD1, DHODH, IGDCC4, TAF15, INSM1, FAM13C, EEF1A2, TTC9, ZFPM2, NDUFA7, BUB1B, B3GLCT, INTS5, COL1A1, DUS2, GOT2, GNPDA2, FBXO16, UBAP1L, MAGEF1, ESCO2, ESPN, RUMY1, FGFR4, NGRN, KLC1, ALX4, SLC35B1, ACSBG2, ROM1, DBNDD1, FADS2, PCSK1, SAFB2, MROH2A, GEMIN6, RPS28, ZNF414, ZNF76, WDR25, NOL9, ZNF410, MAP3K13, C2orf15, DDR2, HAS3, SPIRE2, TMEM220, LMBRD2, CCDC83, CHRND, ANKRD39, CPD, XRN2, CDK5R1, ZNF276, RGS14, TRADD, S100A16, PUM1, ADAMTS10, RPA2, TMEM267, SESN2, ANXA5, RANBP3L, LIFR, UQCRH, CHMP1A, UNC45A, SEC14L1, MICOS13, GNG3, SPATA9, TNNC2, FRY, CRLF3, PRR11, SYTL2, TTC21A, ZNF121, ADGRG5, PPFIA1, THAP1, SPG11, CPNE7, NEFM, MAMSTR, UQCC3, P2RX4, RERE, UTP6, DDX28, LRRC70, UHMK1, COA5, LIAS, CCDC81, EPHA1, GATA5, ZNF687, LTBP4, ZNF512B, KLHL3, MARCKSL1, SMPDL3B, SIPA1L1, PARP12, PPP1R9B, PARD6A, STRN, BLTP3A, IVD, ATP6V0B, SPMIP3, UTS2, DET1, RPL36, F11R, ERBB2, HEATR6, GPR108, CALML4, KIFAP3, ACCS, PIGT, SMAD3, TAF12, C2CD4D, SYCP2, KCTD19, PHF11, ECEL1, DUSP3, ALKBH3, FHOD1, UTRN, MRPS21, NUCKS1, TUFT1, ARRDC3, TP53I13, PRELID1, PHAF1, PRSS23, SLC68A1, SLAIN1, PIAS1, QPCT, TIPE2, ZDHHC1, MGAT4A, TOMM34, ANKFN1, RPL26L1, CFAP20, H2BC5, RPRD1A, ADAM21, LORICRIN, PAIP1, NPIPB15, FAM227A, TACC1, PICALM, NPHP4, PIEZO1, GMEB1, THAP3, TMC3, CTSS, COASY, NME1-NME2, DTNA, ILF2, PSMC3, LRRC36, MT1F, VANGL2, GPHRB, BRD8, H2BC11, OR6K3, NIPBL, OGFRL1, SPINK13, PNMA2, TAGLN2, VMP1, F2, SPDEF, ZBTB3, PARP16, GID8, ELMO2, CBFB, IKBKE, TMEM213, EPHX2, AZIN1, LRRC8E, EPB41L4B, PPT1, ZNF24, WNT8A, PEF1, NBPF9, SNTB2, FBXL8, CIAO1, PDE4D, SLC39A9, PPM1E, CTU2, LEMD1, PRR7, ECE2, MIEN1, RPL27, MXD3, OMG, ATP6V1C1, NXPH3, ATG13, DPYSL3, TACR3, B3GNT5, C17orf75, SDHAF4, COL17A1, TP53AIP1, PABPN1L, EHD4, TMEM41A, TM2D2, SLC60A1, CAMTA1, TBC1D3C, C5orf34, DUSP4, MCF2L2, PDF, SNAPC5, RTKN, DCAF13, PLCB2, BRCA2, ELL2, DRC8, CRYGS, GHDC, ZNF335, CSKMT, OGFOD1, TEKT3, ZNF462, TICRR, STX12, CIB1, RELB, INTS14, SPPL3, UBE2D3, ZFYVE19, KCNJ10, ITGA9, WDR89, PEX14, ZNF557, UNC50, SUPT4H1, C20orf204, CAP1, RAD51C, ACAA1, CLIP1, PSEN1, TMEM201, ELOVL7, COX16, CYB5B, RABAC1, DLK1, GANAB, DIS3L, H3C14, PLAT, NCOA5, CISD1, UTP4, TSNAXIP1, EPHB3, CNOT1, TBC1D3E, CES4A, TMEM178B, MARK2, TMEM184B, TAS2R5, RALGAPA2, ADAMTS4, PPP1R8, NQO1, RRAD, FANCI, PKIG, NLE1, KDM7A, SEC31B, PSME3IP1, GPR150, TMED6, TMEM98, PHYHIPL, CCDC9B, H6PD, ARHGAP30, CFAP97D1, IL17RD, TOB1, RTEL1, DNTTIP2, SNX27, H4C14, EPHB6, CHAD, LZIC, CLTC, FER1L5, PNMT, CMTM2, MED6, PRSS56, SKOR1, OPRL1, ACTL7A, RPL5, STX11, AP3S2, PGRMC2, COL9A2, CDK12, COX5B, FAM178B, TMED9, COPS7B, GIT1, FAM81B, KCNJ9, HSD17B14, FEZ2, SLC34A1, SPEF2, RIMS4, MAN2A2, KIF2A, ZMPSTE24, HDAC5, CHP1, IFI16, TMEM120B, CAVIN1, SKP2, RLBP1, RAB24, ASAH1, WASF2, SLC17A9, ACD, RPL9, SLC37A3, TLNRD1, ECM1, CGN, ZBTB25, SLC39A11, NNT, ERAP1, GTF2F1, KCNJ5, CTCF, CHRM4, TMEM87A, GORAB, ATP6V0D1, ANP32A, PTPN3, SMIM15, RNASEH2B, DBNDD2, RGMA, C13orf42, NUAK2, PIDD1, KLHL21, PPM1D, CDH16, HESX1, FCGR3A, TMEM126B, PLEKHO1, CASC3, UBN2, ZNF174, UBE4B, MARVELD3, HSF4, H1-0, APPBP2, CHAC1, CENPT, INCENP, RPL22, SLFN5, MTUS2, PLEKHG4, SGK2, PTPRU, CD55, MRPL30, ACOT6, PPP2R2B, PARK7, FTH1, HEATR4, CFAP263, PRUNE1, ACOT1, NDUFS2, DUS3L, CX3CL1, YEATS2, FAM13B, DPYD, ELP3, CIP2A, CWC25, ZBTB48, SPATA33, ITM2B, CLPTM1, SLC22A13, CNGA3, FNDC8, N4BP2L1, KLHL6, FEM1B, SIX4, FNDC11, CDK10, SLC41A1, DOC2B, ARFGAP1, NIT1, DNAJC17, SMAP2, RBBP5, GNAO1, ARB2A, EPN3, KCTD5, CELF3, PRPF3, AAGAB, SP140, GNRH1, RAB11FIP4, LINGO4, SPATA46, RAB29, ILRUN, FAM131A, SETDB1, STAT3, COA8, C15orf62, ANXA9, SLC46A3, RARA, MAD2L1, LRP4, CLSTN1, TCAF2, ARL3, PLCD1, SV2B, TMEM81, MRPL9, RMDN3, TAPBP, TBC1D3I, SLC39A6, IQCC, CEACAM21, DHX38, CREBZF, HPD, FBXL3, CD300LG, RNF166, PCYOX1, FAM180B, B4GALT3, IL4R, LRRC43, CHRNG, NDUFS3, RMDN2, PHF13, ANKH, GPRC5C, RNF43, TCFL5, CNTN2, FBXL20, THRA, BDH2, SENP2, LARP1B, GMEB2, RFWD3, ZNF319, TTC17, C15orf61, SLC22A14, LHX1, P2RY13, ARFGAP2, MCTP2, CSF3, PLEKHO2, CHRD, SNX31, BNIP1, ARHGEF33, CCNA2, TRMT13, MYCBP2, SLC38A7, MPP2, SRCIN1, SLC20A2, SCLT1, EHHADH, IGF2BP2, CORO2B, PPP2R5E, AP1G1, ANP32E, GRK6, BCKDHA, SNCB, EIF4E1B, TFAM, SRRM2, NUP93, MPP3, DBF4B, KLHDC4, SAXO5, ADAMTS15, NEFL, DESI2, JADE1, C1orf56, SASS6, SV2A, EFHD1, NUDT3, ALG3, IPMK, PLPPR4, TMEM135, NKAIN4, PSMD2, CFL1, UTP18, TK2, TEFM, PHGR1, AP2M1, NCSTN, CLPP, SPOP, OBI1, SYT13, ITGA11, HSD11B2, PCM1, TXNL4B, CKAP5, ZSWIM1, COQ9, FIBP, STK32A, DDHD2, FAM193B, ELMO3, AGRP, SPAG9, TCERG1, RPS2, ZNF846, DNAJC4, DIS3L2, GPAT2, ZNF213, VPS37A, SNX7, SFRP1, ATL2, NR1I3, DOK3, NTSR1, ACVR2B, ZC3H18, BAG5, TBC1D3K, PLA2G15, CD47, SFXN1, SH2D3A, CPEB4, PDE4DIP, ELOB, ABCC3, ERLIN2, RANBP10, ZGPAT, WDR70, SMAD5, SPINDOC, HSF5, CNNM3, ZNF408, PSMA7, CAMK1G, BEAN1, CDH4, TBC1D3G, RFLNB, KIZ, DPPA4, ATP6V0E1, NUP155, CLTB, NOTCH2NLB, LEMD2, ACTMAP, LAMA5, SDCCAG8, C2orf42, CCDC190, FGF2, SLC22A31, DIDO1, GFOD2, DCUN1D2, CDT1, PRMT7, ITM2C, KAT7, GRHL2, MICU3, MAX, MTA2, SLC16A9, VPS72, CEBPZOS, TRPV5, EPB41, ASRGL1, LAPTM5, PIRT, IKBKB, NBPF19, OSMR, NR1H3, CAPS, NUCB1, DDB2, SOFU1, CHTOP, NSMCE1, RAD51, B4GALT7, GOLGA4, ARNT, SLFN13, APLP2, ZNRF4, PEX12, H2AC21, ASPRV1, MRPS7, ZBTB9, NGFR, ZNF365, ATP5MJ, ALMS1, DHX58, RAB15, ZNF622, KDM8, HACD3, TP53RK, KNSTRN, YWHAZ, MAFF, TNFRSF6B, GPR153, RHOT1, N4BP2L2, DYNC1LI2, CEMIP, VPS4A, ACKR1, DENND2A, RASL10B, SCGB1C2, ZNF334, THOC3, SLC25A32, ZBTB1, CA14, CGB8, CDHR2, NUMB, PFKFB2, KAT6A, TMEM101, C18orf21, HEATR5B, DLG2, GLCE, LRRC3C, ZC2HC1B, OSER1, NRN1L, CCDC32, LETM2, HELZ2, ZFYVE1, FREY1, DGKZ, GLG1, VPS33A, MRPS11, CTSA, PSMB4, SP100, SPRY1, NBPF14, NRTN, NUDT21, STMN3, WDR93, GLRX, STK4, ARHGEF18, CDK18, GORASP1, ORMDL3, EIF4EBP1, DEDD, SLC7A6OS, LRP12, RNFT1, KLHDC8A, COL19A1, DCDC2B, DPYSL2, PEX11G, STARD9, NKAIN1, POMP, TKT, HSPH1, SLC12A3, TMEM132E, ZCCHC17, BLOC1S6, BRAF, KBTBD13, RAD51D, ENO1, RLF, TARS2, THUMPD2, IGSF8, BAALC, PPP1R15A, ZNF395, NGEF, NUFIP2, MT3, SMIM19, FUT6, GPATCH11, MMP15, IGSF9, ADGRA2, CELF1, PPP3CA, PEX3, DUSP12, PGBDF, POGZ, PNPLA6, PLXDC1, BLACAT1, FAHD2B, MT1X, CADM3, EIF4G1, H2AC11, HYDIN, MYBPC3, NDUFB2, MRS2, DIPK1A, SLC12A5, HIPK2, TXLNA, VWA5B2, ECPAS, MMP28, FAM135A, TMEM242, ZMYND8, FUT8, BIRC7, UBL3, H2BC10, FUCA2, GPAT4, USPL1, HNRNPLL, TRNAU1AP, KIF13B, BICC1, LUC7L3, TDP2, RIOK2, VAMP3, NSG2, B3GNT7, S100A13, RNF34, SMG8, CTSK, MTG2, ANKRD23, PDK2, MRPL46, DBT, GGNBP2, IQGAP1, FCRLB, FCER2, E2F4, ARID5A, BCL7A, PHACTR2, IRF6, DPEP2, HSD11B1L, TCF25, RNF170, ENSA, TAOK1, MAP1LC3B, TCAP, TPTEP2-CSNK1E, RPL4, CMTR2, ZBTB46, PDLIM7, B3GNT4, RPLP1, CCN5, CFAP126, EIF4E2, RNF207, PLPPR5, CSNK1E, RIMS2, CASQ1, KIF7, ALKBH7, SDC3, ICMT, UBL5, TRAF3IP3, PSMD9, TGFA, HRH2, ABHD2, FUT3, HSD17B12, ZNF559, TCHHL1, HPR, NBEAL1, KHDRBS1, FBXO38, SEMA4C, ACAN, VPS53, SPI1, ADRM1, ARSK, EXTL3, ADAMTS8, SRSF1, MATCAP1, SPTBN4, CNTD1, UBE2D1, NAGS, CLPX, ABCF3, GMNN, PSPN, SCN5A, SOS1, RUVBL2, CXXC4, ETS1, ZNF703, TWNK, MRPS33, LNPEP, BCAT2, KPNA6, ZNF177, WEE2, INTU, HES3, SMOC1, CDC42EP3, KIF20A, ANKRD36, SACK1E, SUZ12, LKAAEAR1, SLC35C1, TGFBI, CDC14A, LRRC39, PLCD3, SLC24A1, SLC2A4RG, AP3M2, STARD7, PCDHAC2, RTCA, PIP5K1A, DENND4A, AIG1, CST3, MANBA, LCAT, CTRL, TULP2, ABHD17C, C11orf96, CARF, TSTD1, OLFM2, CTDSPL, FAM229A, HERPUD1, GALNS, H3C15, MEF2C, ANKS1A, ACP2, PLXNA2, NFATC3, PSMD7, ARHGEF5, ETV5, ZNF562, VDAC3, ZYX, NR1D1, PHB1, VMAC, KDM4B, HTR3C, GRN, TMUB2, RRM2B, CARMIL2, IFT52, PAX2, TRA2B, GAS2L2, DUSP14, PRDM10, PCBP1, MLH1, TSSK3, HIKESHI, BBOF1, PTPRT, CMTM4, RIN2, CLCN1, TMEM208, DVL3, BLMH, MYO1D, ABCC5, CCDC6, KIAA0825, MTMR7, LIPT1, PGAP3, ZNF346, ENKD1, ZNF559-ZNF177, SGPP1, NDRG4, LARS1, FBXL7, RICTOR, SYS1, CRNKL1, SNX21, HMGCS1, DPP8, ACACA, SPATA20, FCMR, CORT, CABLES2, RORC, SF3B5, CCDC175, PGD, SEMA6C, ERRFI1, SRSF6, MYCBPAP, SRMS, PLA2G6, ADAM20, UNK, SLC9A5, CFAP61, TIGD1, LOC127814297, ELP1, DYNLL2, HCRTR1, ATAD5, ARPIN, PEX11A, MDK, KDM2B, RAD23B, PKD1L3, CHURC1, ZFPM1, HRH3, CISD2, DIMT1, SNRNP70, CCNDBP1, AP2B1, GINS3, GDPD1, MRM3, IGF2R, INO80C, H2BC18, PLAAT3, UBR5, MAPK8IP1, VAV1, RPS21, TTPAL, MEX3B, SLCO4A1, SPSB1, RAB5C, CNOT7, MESD, CAMKK2, APPL1, PLA2G4B, NHLH1, SLC8A3, TRANK1, CLN5, FADS3, ADGRB3, SETD6, GOSR1, CDH1, MCOLN1, PEA15, IL17B, STAT5B, EEF1G, PCNX1, STC2, GALNT1, SLF1, ARL5C, KEL, ZSWIM6, MRPL19, CGB2, TBXAS1, ZFHX3, RPS6KB1, C1QTNF4, JMJD6, TTLL13, STMN4, RPL19, ZBTB18, H2BC7, DPEP3, CCL25, ZNF830, ELK4, CENPE, TIMCC, NIM1K, LMAN2, EXOC3L1, TANGO6, SNRPA, GLOD4, NXT1, PEX19, IGDCC3, FES, ATF6, CLUH, COX19, KIAA0319, PCYOX1L, DIABLO, DPEP1, SNAPC2, NPPC, HSPA6, SIX1, KIAA1328, ZNF706, AKT3, TRIM25, MRPL43, ANKRD36C, CLU, KIFC3, ADRA2B, DRC4, ZBTB35, DCAF8, SLC45A3, RTKN2, ZNF2, KDELR1, KLF10, TRPC3, ADGRG1, HMGB1, EXOG, ARMC9, AGL, TINCR, RHOBTB1, KLF3, DCUN1D1, PTP4A2, FBXW4, PPP2R2A, LARGE2, PTPMT1, ELP2, PM20D1, GDPGP1, TRIM37, UGT3A2, COPA, MVD, NMNAT1, DNAJB11, PCP4L1, NADK2, NFKB1, B3GAT3, KATNAL1, NSD3, CRY2, PHACTR3, ASH2L, PABPC1L, KHSRP, CSGALNACT1, SPACA4, S100A9, GPR135, EIF2AK2, PTPRS, CREBRF, HP, C9orf152, EXT2, PSMB10, LIPH, MAP6D1, TMEM178A, ATP11B, MLLT6, CCL17, CHD5, AATF, CA11, PTMA, EPX, SSH3, SMIM29, POLG, PTGR2, SP140L, ZWILCH, YIPF7, THAP11, LRRC59, TMEM127, EIF4A2, NR3C1, CLCN2, TIA1, CYBA, MKRN1, JAKMIP2, HEATR9, PMFBP1, TCEA2, HTR2B, SNRNP40, CD82, CHML, BASP1, INTS9, NAT1, BBS7, FH, GPR179, FCGR2A, BBS12, GZF1, HTRA4, TSPOAP1, FAM53C, ZNF699, RCC1, AEN, CTHRC1, CLN6, PSMD11, SLC7A5, LAMB2, PVR, CAST, MYO1F, PLEKHA4, H2BC21, BNIPL, SNRPC, TMEM139, RFFL, CMTM3, RAMP2, SERINC2, PRAM1, TTC9C, FCRLA, ADA, MKS1, MFSD8, SOCS7, PDE6D, XYLT2, TRIP10, MCL1, FHOD3, APRT, DOCK5, MADD, COPRS, CBFA2T3, NEURL1, WNK4, RPL13, KIF23, ARL10, SLC24A3, SF3B4, MCCC1, OPN3, MPO, HNF1A, EVI2B, DEPDC1B, CPNE2, LSM14B, VILL, ESRP2, STAT5A, CNGB1, CES3, C1QTNF8, FBN3, LMAN2L, PLLP, SLC71A1, MYCL, TP53I11, MRPS30, AIP, PIN1, NOP16, CPLANE1, ZKSCAN4, PTK6, MLLT11, KCNJ4, VEGFB, CLEC5A, FAF2, POU4F1, GYS1, TPGS2, B3GNT8, SCPEP1, EVI2A, TPPP3, WDR48, SVEP1, BOD1, BEGAIN, SLC9B2, DLEC1, SPRR1B, DEF8, ETV4, UFC1, ACOT7, FBXO31, BSCL2, MED1, CYP20A1, SLC3A2, NUDT4B, THEMIS2, SLF2, PPDPF, OSBPL2, DUSP1, CSNK2A2, TERF2, PCP2, MIDEAS, NDFIP2, TMEM200B, TP53TG5, CD34, FANCA, ADAP2, RAPSN, LASP1, SH3BP4, GOLGA7, CBLB, RIMS3, ZNF391, TNFRSF9, BHLHE40, COL16A1, RBM25, ASB14, ACOT13, POLR2H, SOX8, USP40, C1orf226, KLHL20, SKA2, SLC30A4, SYNE2, PLAAT2, TCHH, CARS2, MCTP1, DNTTIP1, DHX40, DUSP2, NMUR1, SLC26A9, SPINK5, MAPRE2, RETN, CDH18, ARL4C, INSR, PI4KB, RSPRY1, ST14, HIVEP2, PSMD3, PRDM7, BAHD1, IZUMO1, COL9A3, SNRNP200, OLFML2B, FZD6, ARHGAP32, HOXB3, TLE7, TRPM8, CD320, RPRD2, CALHM1, TSPAN18, MAL, INO80, NTN5, WDR19, CA10, EML3, NKX6-3, RHOF, CSTPP1, EVI5, GRPEL2, LTV1, EIF3I, YOD1, CGB7, IFT57, ZAP70, NFYC, POLR2C, SOX10, BRF2, UIMC1, NOL3, ST8SIA2, NAA20, CIAPIN1, H2AC19, CORO6, RBM15B, RGS6, IQCH, FGFR1, VPS45, BAG4, CAB39, ME3, MYH3, SLC35A3, RCCD1, ACAT2, CTAGE4, TBC1D3D, MBNL1, KCNK15, GPHN, PSMD1, DLX4, SLC45A1, TNFRSF25, RAPGEFL1, H2BC6, API5, NEURL3, IVL, CNNM4, PROM2, PLEKHA2, RASSF5, MYD88, B3GAT2, PDS5B, ALPP, ARRB2, KLHDC9, C16orf86, SLC25A23, OTUD7B, CSRNP1, IDH2, MOB3C, TIMM44, MLLT1, FITM2, SPG21, AMBRA1, C4orf33, FABP3, FBXO30, TAS2R3, VPS9D1, WDR12, TSPAN17, SLC7A6, ZNF397, PRSS37, PLEKHG3, SCN11A, ANKRD36B, MSL1, RPH3AL, SMPD3, PIK3CD, RIPOR2, PET100, IST1, WIPF2, H2AC18, MTMR11, RAB3IL1, TAF11, AACS, PSMD4, S100A8, ATP6V1B1, HNRNPU, RGS19, MTHFD1, NBPF11, GCFC2, EBF2, ANKRD46, TUBB4A, ABHD18, ZMAT4, SNAPIN, ZBTB42, STXBP2, NTF4, PRSS33, ZNF358, BNIP3L, ARID5B, DNAL1, FAM131B, PLPBP, IL17C, YTHDF2, ZNF561, ANKRD40, EXO5, KLHL24, NFRKB, RPUSD2, USB1, TMEM126A, UNC93B1, SCO1, HOOK3, MAP2K7, SCN10A, SVOPL, LRRC37B, GDNF, TRIM35, APH1A, POU5F2, ADPRM, FTL, GPR149, RTN1, EIF3L, ARL2BP, LMBRD1, ZC3HAV1, INAFM2, CDPF1, NAPB, FZD3, ANK1, AFAP1L1, ZDHHC2, PABPC1, ALDH6A1, AMFR, ZSWIM3, SFR1, ABITRAM, DYRK3, MTUS1, PIGM, CPLX2, SLC7A1, ESR2, TMEM245, XAB2, MOCOS, GPX2, SHKBP1, ATXN1L, ARFRP1, SQOR, ERGIC1, BOLA1, FZD4, PRR36, SSTR5, PRPF6, STARD13, SMAP1, MYH15, GCHFR, ALDH5A1, CGB3, C2orf72, CFAP251, GABPB2, SELENOK, ZBTB44, GSDMB, HORMAD1, SNORC, ANAPC5, CD46, TCAF1, MXD1, MESP1, SLC27A3, USP32, NME1, PIGW, MFGE8, ARPP21, PCIF1, ADAMTSL4, EFCAB5, CCDC25, C1orf54, FAM217B, RFC4, PAPLN, TMEM234, MC1R, EBPL, H2AC20, BTN3A2, EIF2B5, PLAGL1, SSH2, SMAD6, COL5A3, WDR74, GPRIN1, MINDY1, CHTF8, TBC1D3B, FAM161B, DNAJC5, LBHD1, SYNJ2BP, RAB11A, KCTD12, RPL23, MAP2K1, MARCHF2, SNRPG, SYNDIG1L, PPARD, ACTR1B, RGS4, PRSS27, TRIM69, OGFR, PLPP5, RETREG1, IFI6, OXSR1, PTAFR, ARMC7
